Paper: PMC4673471
Source: Rummagene, which extracts columns of genes from supplementary tables. Genes are given as human symbols even where the study used another organism, and not in the table's order.

Column: emm201585a.nxml--Gene
Caption: When compared with those in normal ovary tissue, all six mRNA levels were altered (**Table 1**)  mRNA levels of DNA damage response genes in ovarian tissue samplesBRCA1BRCA2BARD1RAD51NBS1ATM
Genes (5): ATM, BARD1, BRCA2, BRCA1, RAD51
